Paper: PMC8795687 (part 5 of 7)
Source: Rummagene, which extracts columns of genes from supplementary tables. Genes are given as human symbols even where the study used another organism, and not in the table's order.

Column: Table5.XLSX-KEGG-Unnamed_30
Caption: Click here for additional data file
Genes (133): BTRC, F13B, OR5P2, PFKP, GNG3, KIR3DL1, DPAGT1, MMP7, MAPK13, CSF2, DGKB, RBX1, CTSK, FGF16, ABCB1, MAPK14, ALDH7A1, MAP2K1, STAT5B, PRF1, MYC, EI24, PLA2G4A, COX8C, PDE3B, EIF4G2, CACNA1D, IFNA21, PLA2G1B, HDC, POLR1H, CLDN18, ALDH5A1, MAPK1, PIP5K1B, COX4I1, TCF7L2, UGT1A6, JAK3, SELL, CAB39L, LAMC1, ADH1A, PEX5, DNM2, NUDT2, SV2C, MT-CO3, VAV2, ASS1, KIT, WNT9A, AMPD3, ITGAV, MAP2K7, HLA-DRB5, MVB12A, GZMB, MAPK3, NPY2R, PSMD14, YWHAQ, POLR3F, IL2, PDGFRB, IRS2, DLD, IARS1, HLA-DQA1, PLA2G12B, WNT1, TNFRSF13B, AHCYL2, CFL1, NAGK, AKT3, RASSF1, PIK3R5, ITPK1, SLC8A1, ITGB1, VDAC1, TRIM37, CYP3A7, TAF6, RFXANK, ATP1A2, MMUT, DVL2, MAP2K5, FYN, SEMA6D, RELA, INSR, CAMK2A, PLPP1, MAP3K7, ADCY2, TIRAP, UGT1A3, GSS, ULK2, ILK, STX5, LSM7, ATP6V0D1, PRKX, RB1, POLE, EHHADH, SUCLG2, MAP2K6, LEPR, PRKACG, NFATC4, HLA-DRB1, UROD, NAGS, B4GALT5, GFUS, LPCAT2, FMO5, CYP2C9, RPL29, EMD, NFKB1, FLT3LG, GSTA4, EXOSC8, ADCY3, GOT2, UGT1A1, CTH

Column: Table5.XLSX-KEGG-Unnamed_31
Caption: Click here for additional data file
Genes (126): GSTA4, UGT2B4, RFC1, WASF3, MYL2, DAO, ADCY1, CFL2, RHOD, ABCC1, PIK3CA, ABCC8, C8A, VDAC2, INPP5J, APOE, CASP1, ETS1, LCMT2, DGKG, AMPD2, COX6C, ABL1, IFNA16, TARS2, JAK3, SCNN1B, MLYCD, SUCLG2, GRIA2, UGT1A10, ATP6V1E2, PLA2G5, CPEB1, BDH2, IDH3G, FLT3, RXFP1, FLT4, NUMBL, HLA-DRA, MAPK3, OR5P3, AKT3, FAS, STAG2, PIP5K1B, RAC1, TLR5, UGT1A5, C7, PHKB, PLK1, WNT7B, SLC8A1, RPS6, EHHADH, OGDHL, CTH, PSMB2, ITGA11, ASNS, CER1, ASAH1, NTHL1, HMGCS2, CHERP, GPX7, SHC4, CYP2C19, TCF7L2, IL13RA2, ADCY2, TNFRSF1B, STX4, SMURF2, CHP2, RFT1, MAPK14, CDIPT, PRIM1, SLC11A2, ITGB2, CREB1, PIPOX, NFKBIA, MAP2K1, UQCRQ, KDR, LPAR1, C1GALT1C1, CACNA1C, FBXW8, PC, LLGL1, UGT1A1, PLD1, CAMK2B, KRAS, LAMA4, GSK3B, PIK3R5, BPGM, APOC3, PTGS2, IFNA6, UGT1A3, CD40LG, NFKB1, GTF2E1, NFATC3, SESN2, HLA-G, COL2A1, LAMC2, CHIT1, FLNC, HLA-DQA2, PRF1, RRM1, AKR1B1, HLA-DRB3, HRAS, TP53, VCAM1, RPL28

Column: Table5.XLSX-KEGG-Unnamed_32
Caption: Click here for additional data file
Genes (128): TNNI3, GLO1, STX19, NOS1, CR1, PIAS1, ABCD2, SEPSECS, CPT1B, IFNA7, MT-CO3, SHC3, CDS1, HLA-DPA1, TRMT11, RRM2, DOCK2, IL22, FLNA, PLA2G4B, TPO, UGT1A3, ITGAV, KRAS, EGLN2, RFC3, AKR1A1, PPAT, GNPTAB, ATP6V1H, PIK3CB, WNT8A, UGT1A8, GRIA1, ACACA, CASP1, IFNA17, RAB11FIP1, SOS1, LLGL2, PCK2, PRIM2, GNAS, COX15, PLA2G12A, CD4, IGLL1, EGFR, KIR3DL2, PLA2G12B, PSME1, ITGB3, HLA-DQA2, VDAC3, MAPK1, CYP2C19, DAO, DMD, OR6C1, ATM, CFL1, CTNNA1, ITGB1, UAP1, MAML2, GPX6, COX5B, SLC8A1, PAK6, EHHADH, PLPP2, HSPA9, MAPK12, C8G, FASLG, AKT1, MAP3K7, GSTM4, AMD1, TGFB3, SCNN1A, SMAD2, LSM8, MUC2, COL3A1, CAMK2D, HIF1A, CYP2A6, NRG2, C7, TCF7, SETD1A, MCHR1, TUBB2B, MYLK, SOCS4, ATG4C, ACOT8, ADCY4, GCDH, NFKBIB, PHKA2, SMURF1, C6, TAF5, DPM3, PLA2G4E, MT-ATP6, ACO2, RPL27A, NRAS, ACOX2, MAT2A, INPP4B, RAC1, E2F3, WNT7A, OXCT2, NME4, LAMA5, CYP26B1, EIF4G1, UBE2E3, ADCY1, MAPK3, CARD18, CACNA1C, SORD

Column: Table5.XLSX-KEGG-Unnamed_33
Caption: Click here for additional data file
Genes (126): OR6C75, ABCB6, MAPK1, ACAA1, ITPR3, ALDH7A1, RPS6KA1, MPST, COX4I1, TUBAL3, PQBP1, C5, PLA2G4B, WNT7B, NME5, GSTM4, RFC2, RELA, TUBA1B, CREB3L3, MAP2K1, COL4A1, GSK3B, DGKA, KDELR1, CACNA1F, PLD2, CACNA2D3, ENDOG, EP300, VANGL2, ACSM2A, STAT5A, PHKA1, GZMB, HMGCS1, CD40, FLT3, CYP2C8, HLA-DQB1, ANAPC7, PTPRB, DDOST, CYP2A7, CSNK2A2, LSM1, IL12A, IFNA8, HSPA5, VTI1B, KAT2B, FLT3LG, MYC, ACAP1, TNFAIP3, ATR, VCL, IL6, RPS6KA2, CIITA, ACOX3, WNT8B, DYNC2H1, ATP5F1D, GCLC, GUCY2D, HMBS, LAMB1, CHP2, PSMC3, KRAS, MTFMT, SHC3, JAK2, CYP2C19, PCK1, SELP, PLCE1, TRAF6, MT-ATP8, MCM4, ITGB2, ACSS3, PIK3CA, C8B, AKT3, GCDH, MAPK3, FGF10, IL13RA1, LDHAL6B, NFKBIA, AKT1, PLXNA3, GOT1, CAMK2G, FEN1, EGLN3, RBX1, PIK3CD, AKT2, UBA52, KCNMB3, MAOB, CD27, RENBP, FGFR3, TAS2R43, INPP5K, LEP, UBE2J2, ATG4D, CASP3, DHRS9, IL10, LPAR4, GRIA3, UGT1A7, PIP5K1C, SMPD1, GTF2I, ASPA, GMPPA, UGT1A10, NFATC4, BDKRB1

Column: Table5.XLSX-KEGG-Unnamed_34
Caption: Click here for additional data file
Genes (124): CACNA1D, BMP8A, MAPK3, E2F2, PLA2G4E, UQCRQ, LAMB2, IL1A, TRAF6, COX6B1, CTLA4, PIK3R5, AOC1, DPYS, FLNB, TAS2R40, CP, GSTM3, MYL5, DRD1, ABCB7, CLDN17, ARRB2, ITGB3, ACACB, FCGR3B, CNOT6L, ACTG1, STAG3, LCK, LHPP, CACNA1G, JAM2, AGRN, SUGT1, IRF3, SPN, KRAS, KMT5C, ALDH1B1, SLC8A3, LDHAL6A, MAOA, CD59, RBMX, GRB2, BET1, GTF2H4, GRIA2, UGT1A8, WNT5B, ABL2, ADCY3, PSMB5, CREB1, WNT8A, ANAPC7, ACOX3, NGF, CD74, OR10AG1, PAK6, CTNNB1, NFKB1, BECN2, MCM2, LDHA, WNT2B, CYP2C8, GSTK1, CD247, FLT3LG, MAPK14, C8G, PLPP3, ALDH6A1, PLA2G2F, WNT2, CDKN2A, CCL18, PFKP, ANAPC5, NEFL, UGT1A6, CHP2, CHIA, IFNA10, MAPK1, UGT1A10, AICDA, FGF11, XPC, CPE, IL4, ORC6, FGFR1, DYNC1H1, NME1, VAV1, CNTF, RPL30, NCK1, ELANE, NRAS, PLA2G1B, SYNJ1, SLC27A2, POLD4, FLOT2, DLL4, B4GALT6, PCCA, ACSM5, MGAT4B, TYRP1, TARS1, RAC1, PRKACA, CYP27A1, SESN3, LIG1, PTDSS2, CTSH, RPS6KA3

Column: Table5.XLSX-KEGG-Unnamed_35
Caption: Click here for additional data file
Genes (123): UGT2A3, FEN1, CALML5, DGAT1, ACACB, GRB2, ALG6, DNMT3L, IL5, CYP2B6, OLR1, PLCD4, PTPRC, DRD2, GMPPB, WNT8B, MYC, EGF, SERPINA5, PRKX, IRS1, CCL17, TCF7L2, TBPL1, ATP5PD, GRK7, ITGB1, NFKB1, CR2, UGT1A7, RUNX1, GPX5, GDF5, HSPA4, AP1G1, COL4A2, PLCD3, CACNA2D2, ALDH7A1, GSTM3, NFKBIA, RAET1L, MAPK12, KRAS, TNFRSF1A, SETD7, AKT3, ANAPC2, CHEK2, LIPC, TAS2R41, MAPK8, ATG3, PRF1, SLC25A17, C8B, ASAP2, CCND1, AKT2, PIK3R5, TYMP, SPTLC2, ULK3, PLA2G2F, CACNA1D, ACSL1, NPL, PIP5K1C, FGF12, PSENEN, DCTN4, EXOSC6, ABL1, PRLR, MUTYH, PGR, ALDH2, DTYMK, PSME2, HLA-DRB4, MAP2K7, DARS1, CBR1, L2HGDH, WNT11, MAPK3, PGM2L1, TRAF3, HLA-DPB1, LAMB3, ATP6V0D2, HLA-DQB1, OR6C76, TUBA3C, RASGRP3, NFATC4, INMT, IKBKG, LSM4, NRAS, CPS1, CAMK2A, PIK3CB, TAT, SLC8A1, HIP1, ATIC, WNT3, ATP5F1D, AP2A2, GNAI1, OTUD5, XPA, RAC1, GNAQ, CTNNA2, VTI1A, GRIA1, RPL36, CLDN17, SHC3, ABCA8, ANAPC5

Column: Table5.XLSX-KEGG-Unnamed_36
Caption: Click here for additional data file
Genes (122): CACNA1S, NDUFA2, MPV17, PARP1, WNT10B, CCL20, HARS2, TRAF6, NFAT5, DLL3, COL4A4, EIF4E1B, CNTFR, FAS, MAD1L1, EGF, GSTM2, SLC8A1, SGCD, BDKRB2, DYNC1I2, UGT1A4, CAPN2, MYL2, GABARAP, TXNDC12, NRAS, GTF2H2, LIG1, RPS20, APPL1, ALDH7A1, ATP6V0E1, CAMK2B, ITPKA, HLA-DRB5, SPTLC1, P4HA3, RASSF5, ACACA, PRKX, ACAA1, HIBADH, TAS2R39, AP2A2, COX7A2L, MAPK8, ARRB2, FCGR2A, PRKACB, TDO2, ALDH3A1, DGKI, SOS1, CTPS1, GRK7, MIF, NTNG1, NFKBIB, NME2, TSNARE1, MAPK1, CHP2, TREX1, GTF2H3, SGK1, PSTPIP1, DCLRE1C, C4B, ABCA4, ANAPC4, YWHAB, PIK3CD, CD14, APAF1, PSMB4, DRD3, SHC4, FGG, BDNF, CPT2, PARD6B, DPYD, CACNA1C, LSM7, UGT1A6, SMAD2, TOLLIP, CYP2B6, CTSG, TUBB8, SKP1, DAXX, EIF4A3, UBE2QL1, MAPK3, HLA-E, UGT1A8, SHC3, SELPLG, LAMC1, IL10, NFATC3, CDKN1A, PCYT2, HLA-DQA1, IFNA21, EDNRA, PLA2G4B, FGF13, GAD2, PIK3R5, UGP2, PIK3C3, MAN2A2, OR6C70, WNT2B, DNM3, IFNA13, UBE2L3, WNT2, AGL

Column: Table5.XLSX-KEGG-Unnamed_37
Caption: Click here for additional data file
Genes (118): WNT3, GNAI2, NDUFA3, GSK3B, UGT1A7, SF3A3, CD55, C4A, PAK1, NFKBIA, HAAO, PIK3R5, ACAA1, EARS2, IKBKG, SSBP1, NGFR, NSD3, HLA-DRB3, WNT5A, CBR3, CHRD, STX8, AKR1A1, MAN1A1, CXCL11, CHP2, GRB2, UGT1A5, GALK2, ITGB4, MAGI1, STK11, GPX1, ITGB3, SOCS1, CDKN2A, JAK1, P2RX7, ATP6V1C2, PRKACG, UMPS, NFKB1, POLA1, CAMK2A, SEMA6A, POLR1C, OR5J2, CCL19, AKT3, ALDH1B1, TNNI3, FHIT, IFNA14, NAA80, LSM8, LAMB4, HLA-DRB4, EGFR, ARRB1, CTSE, PIK3C2B, PPP1R1A, MAPK14, TGFB2, CPT2, CDS1, CTSL, LCLAT1, DAPK3, HLA-DQA2, MAPK3, DKK2, ITGB2, PSTK, LAMA4, GSTM2, TAS2R14, RELA, MT-ATP6, CSK, EGF, MAPK1, TUBA8, COX7A2L, MCM3, DRD1, RPS6KB1, RPS19, TCF7L2, HLA-DRB1, FASLG, ATP1B4, ATP5MC3, ABCC8, CAMK2D, PIPOX, PKLR, CTNNB1, SMPD3, CCL17, DGUOK, IL1A, MAP2K6, PLA2G2F, PIAS1, MAD2L1, PRKCZ, CR1, PRL, UGT2A3, IL10, GTF2H1, DRD4, COX5B, DCTN1, SEM1, DVL1

Column: Table5.XLSX-KEGG-Unnamed_38
Caption: Click here for additional data file
Genes (118): NDUFA1, GPAT3, CIRSR, PPP1CC, ATP5MC3, CREB5, GFUS, ENTPD8, NRAS, SLC9A1, ITGB4, EHMT1, EIF4E2, PIK3C2G, DRD5, LAMA5, CAMK2G, LCP2, RELA, PRKAG3, KDSR, AGPAT3, ATP6V1C2, RPS18, HSD17B8, OXCT2, NFKB1, MCM6, ITPKB, AKR1B1, SH2B3, CCL21, MAPK12, NFATC3, IL18, DYNC1I1, GNRHR, UGT2B17, SGCG, WNT6, SI, STX1B, TUBA4A, CNOT9, NFKBIE, FBP2, CACNA1F, IFNA16, CPT1B, ARAF, DDX46, IKBKG, FGF19, UCK2, CSNK2A1, TAB2, ITGB5, TPO, DAPK2, DUSP1, GZMB, HLA-DQB1, HLA-DRA, KYNU, GNAI1, NFKBIB, RPS6KA1, RPS6KB2, SOCS1, RRM2, CYP2U1, CTNND1, UGT1A6, LAPTM4A, UGT2A3, ACTB, GPX2, CDH2, UGT1A4, BUB1, FAR1, AP2B1, PNMT, CHP2, PSMC1, QARS1, FLNC, AKT1, PIK3R5, MAN2A1, STK4, PRKACA, OR52A1, HRAS, CRK, PRKX, HLA-F, KCNJ11, GNAS, H4C15, GUCY1B1, MYL10, INSR, WNT5A, CDK7, POLR3C, HSPD1, IFNA6, ARRB1, RAC1, GATM, ABCC10, MAPK1, KRAS, SMURF1, C6, TGFB2, WNT11

Column: Table5.XLSX-KEGG-Unnamed_39
Caption: Click here for additional data file
Genes (114): CRKL, LSM4, MYL5, AP2A1, RPS4X, STUB1, PSMB7, CAMK2B, JAM2, EGFR, VEGFA, TGFB1, ALDH2, TNFRSF13B, CCL23, DAPK1, ITGB3, TLR7, PIP4K2A, PLA2G2F, PRKAB2, NFKBIA, TJP1, CD8A, KLRK1, IKBKG, CHP2, ATP5MC2, DCT, RBM25, FBXW11, TNNC1, HRAS, UGT2A1, DRD1, EARS2, GPX3, CREB5, IFNE, ANGPTL4, GNAI2, RUNX1, STX17, NFKBIB, HLA-E, CCL20, NME3, DRD2, OR4M2, PRKACA, GNAS, CSK, GM2A, POLE2, TRHR, AKT3, PIK3CG, SETDB1, TK1, CDKN1A, FLNA, RELA, MAPK3, KIR2DL5A, AKR1C2, NCK2, LIG1, RELN, ITGB6, ITPK1, C5AR1, MCM5, CALML5, LDHAL6A, NECTIN3, KRAS, DDX3X, ARAF, PPP1CA, MAPK14, NFAT5, AKT1, UGT8, MMUT, PGM1, CAPN1, ST6GAL1, PLA2G1B, IFI30, ACOX1, APC, PFKM, ALDH1A1, CYP2A13, CTNNB1, ABCB10, DCTN4, EPOR, MAPK1, LAMB1, DUSP2, DAO, AADAT, HLA-DPA1, UGT1A1, HLA-DRB5, CCND1, CALML3, MGLL, DLL1, PRKACB, PRF1, CAPN2, AGPAT4

Column: Table5.XLSX-KEGG-Unnamed_40
Caption: Click here for additional data file
Genes (114): CAMK4, IFNG, PIK3C2A, OR51S1, PIK3R5, B4GALT3, GAB2, CMAS, AKT2, EEA1, CALML5, CSNK2A2, GUCY1B1, PXN, C5, PKM, POLD1, RETSAT, CACNA2D2, EP300, PRKACG, OTC, YWHAB, CDIPT, ECI2, NRAS, VAV2, IRS4, H2AB3, PRPF40A, LCMT1, WNT10B, GPAT4, ITGB5, ASAH2, ATP5MC1, CSF2RB, MCCC2, MAPK12, PTEN, AKR1C1, SGCA, PLCG1, MAPK8, ITGB7, TGFB1, IDH2, IRS1, CD8B, PIP4K2C, WNT6, SLC27A2, ZBP1, TCF7, RELA, PLA2G2D, UBE2G2, TK2, TGFB2, CUL4A, CYP3A7, DRD5, TUBA1C, CCND1, ABCD1, AQP2, LPL, CACNA1C, RAC1, IL3RA, CDKN2A, IKBKE, IL6, PGS1, PSMC2, GNAQ, FLNB, MAPK1, EPRS1, CAMK2D, POLR3G, STK36, BBC3, FCGR3A, SRGAP3, THBS1, AXIN1, CTLA4, NFKB1, MAPK3, AADAT, CNOT1, FAS, TPH2, LTA4H, IL2, IL11, GNRH2, PRKAA2, GBE1, LFNG, NMUR2, CCL22, PFKL, IFNA7, TCIRG1, UGT1A4, MAPK7, ABCB9, MYL2, LAMP1, MT-ATP8, TLR8, PPP1CB

Column: Table5.XLSX-KEGG-Unnamed_41
Caption: Click here for additional data file
Genes (112): POLR3D, TPO, CDKN2B, RDH12, CPT1A, PLA2G12A, WNT5B, UGT1A9, GRK1, PTGES, UGT1A3, CBLB, GRB2, BTRC, PTEN, UPP1, CD40LG, MAPK3, CXCL12, EP300, CD247, SSTR2, CACNA1S, NFKBIA, RAC1, ACTB, TAF4B, PIK3R1, POLD2, ATP5PB, RPS4Y1, PRKAB1, FASLG, TGFB1, CUL4B, ACMSD, PRKACA, TNNI3, ATP6V0E2, UGT2B15, HLA-DRB4, EGF, ACOT12, GNRH1, SGCB, MYH9, JAG1, HLA-DRB1, CAPN1, UGT1A1, GADD45A, GPX4, VAV2, CSF2, ALDH9A1, LYPLA1, ITPR1, AKT2, CXCL10, DECR2, CYP1A1, RAPGEF3, IFNA8, CNOT10, LPL, FGF20, ALG5, ECI1, L1CAM, SETD2, DYNC2LI1, PKLR, IL3, MARCKSL1, PSMB6, GUCY1A1, VEGFC, GNAS, MYC, PDE3B, IKBKG, CCNA2, POLR3F, PRODH2, PGM3, APAF1, TRAF2, AXIN2, MYL2, CAMK2G, BCAT1, VAPA, PIK3R3, ITGB6, STK36, HLA-DPB1, FARS2, CSF2RA, OR4N2, PRKACB, LDHC, THOC3, CCL19, NFKB1, TRHR, CTSO, EPAS1, YWHAB, PLCG2, BDKRB1, ABCA13, ITGAV

Column: Table5.XLSX-KEGG-Unnamed_42
Caption: Click here for additional data file
Genes (114): MARS1, ACSL3, INSR, TNFRSF10B, SETDB2, MAPK1, HLA-DRB3, ARAF, MAML3, UGT2A1, CYP3A7, CCR10, ITPR2, AUH, GPX5, GGA2, CACNA1F, ITGB1, PRKAA1, B4GALT2, FOXO3, CASP8, PPP2CB, GZMB, APAF1, PIK3R2, GPX1, GNPDA1, PRUNE1, RPS5, FZD10, RELA, CSF1R, HLA-DRA, CDKN2A, MAPK8, BCL2, AGTR1, ATP6V1H, CFL2, LRAT, AREG, FABP1, PRKACB, OAT, MYL10, SOS1, ALDH3A2, EGFR, CLDN18, HRAS, ARPC5L, PIK3R3, PCK2, PLA2G1B, TH, CALML3, SNU13, DKK4, ATP5PD, LAMC2, GLI1, IDH1, UGT1A3, KRAS, IFNA10, MYL5, EDNRB, ROCK2, HLA-DQA1, POLE, TCF7L1, HLA-DPA1, G6PC2, GSTM5, PSMB8, INSRR, C4BPB, NFKBIB, ARHGDIA, HLA-DRB4, IL23R, PIP4K2C, MCM7, CYP1B1, TGFB2, ATP5F1E, PRKAA2, PRKACG, GUCA1B, BDNF, SCP2, CCL16, UBE2G1, ERCC8, EXOSC7, PTK2B, ITGB4, MYC, ITGB7, NCK2, GAPDH, TAS2R38, PRKG1, PLD1, RIPK3, CDH1, PRKACA, CARD9, RPS6KA1, MYLK, SSTR3, ABCA9, AKT3

Column: Table5.XLSX-KEGG-Unnamed_43
Caption: Click here for additional data file
Genes (108): CKM, IFNB1, PHKB, ACSL4, CDC23, GMPPA, MAPK1, MYH11, RPL22L1, SOS1, GNAS, KRAS, BCAT2, C4BPA, CAMK2A, RAB5A, LAMC2, SSTR1, HLA-DRB1, WNT5B, ARPC5L, CSF2, CSF3, GNB1, ADCY4, MINPP1, DGKQ, CDK4, BUB1, UGT1A3, PIK3R5, SMURF1, MYL5, OR52R1, GANC, FCGR2B, PRPF40B, NFATC2, NFKBIA, TGFB1, DAG1, FAH, PPP2CA, HLA-DQA2, STAT5B, PNPLA3, CTSV, UBE2I, OPLAH, TGFBR2, RDH11, CD4, VEGFB, ADPRM, MYH10, NFAT5, VCL, PLOD3, TUBB1, MAP3K14, CYP3A43, COX5A, PDGFA, CPT1A, CCNH, PLA2G2D, STS, PRKG2, LSM3, MAPK8, HDAC1, MGAT5B, TGFB2, SMO, DHH, ARHGDIB, CPT1C, ENDOD1, PSMA6, NRAS, PKM, CSNK2B, CAD, DDB2, ENO3, EGFR, RUNX1T1, HACL1, UGT1A10, ITGAV, PRKACG, GPX1, CD40, CFL1, HLA-DRB4, ARHGAP5, PRKACB, IFNA13, TICAM1, AP2A1, TCF7, PRKAA1, COX4I1, MADCAM1, ABCB5, ATP6V1E2, FOXO3, TAB2

Column: Table5.XLSX-KEGG-Unnamed_44
Caption: Click here for additional data file
Genes (109): SYMPK, MAPK3, GNAI1, TP53, PRKACG, BCKDHA, HLA-DRB5, PTPRZ1, PDGFC, HDAC2, GCLM, GTF2H4, GRB2, GSTK1, CHEK1, FZD5, PIP5K1C, SOCS3, PCK1, TGFBR1, BCAR1, CALM3, PRLR, APAF1, TAS2R20, ITGAV, MAPK14, ABCG5, ECSIT, NRAS, NSD1, ENO2, CAMK2A, PLD1, MAPK1, PPP2R1A, LSM2, TNNC1, RPL26L1, UGT1A8, GPI, C4B, UGT1A5, NFATC1, CHUK, RELA, MAPKAPK3, HLA-DQB1, CMPK2, UBA7, CCL21, ALG9, HSD17B10, CDS2, BCL2, SOS1, SOCS1, CES1, AP3M1, TGFB1, ACTG1, NDUFA2, CDIPT, MYC, CYP4A22, APC, PLD2, CSF1R, HRAS, PDE4B, GUCA1A, GSTM5, NFKBIE, IPPK, DIS3, STRADA, CD55, HCLS1, SH3GLB1, ITGB1, IL4, UGT2A1, G6PC1, ARHGEF4, HLA-DPB1, PHKA2, GNAI3, GNAS, CIITA, PCK2, PAK5, PRKACA, HLA-DRA, ATP1A1, CBL, PDE3A, PSMA7, DYNC1LI1, IRF3, PIK3CG, CAMK2B, VEGFA, ACY1, CTNNA2, PLPP1, PIAS1, IL33, GTSE1, TCIRG1

Column: Table5.XLSX-KEGG-Unnamed_45
Caption: Click here for additional data file
Genes (111): SHC3, TPM4, LAMA2, POLR1E, APH1A, WNT16, UGP2, IFNA14, OR51F2, PRKG2, PDGFB, PSMB1, CACNA2D2, CAMK2D, GPX2, PEX1, ARAF, GMPPB, PLPP2, RPS6, MOGS, UQCRHL, MAPK1, ATP6V1D, PIK3CA, KRAS, PHKA1, BCL2L1, PIK3R3, TGFBR2, MET, LCK, SIAH1, CTNNB1, WEE2, ATP6V0D2, H4C14, PIK3R5, ITGB5, MCCC1, FBXO5, SAT2, DGKQ, CDKN2A, GTF2H3, CTSC, IRS4, UBA1, HLA-DRB5, SOX17, VPS4A, CDC42, NCSTN, MYL10, PYCARD, PRKX, INPP4B, TNF, UBE2H, TCF7L2, SRSF8, CCL23, PLA2G12A, ITGB1, HLA-DRB3, RELA, ITPR1, C4A, TAS2R50, UNC5A, ENO3, CACNA2D4, IL5, NDUFA3, SOCS3, UGT1A7, GLI1, GNAI3, UGT1A10, TP53, MAPK3, IFIH1, PLA2G1B, HLA-DQA1, E2F3, PGAM4, PLCB2, TGFB3, CNTN1, FABP4, SRD5A2, GGT6, UGT1A9, EZR, CD3D, LAMB2, FH, RAB5C, ID3, IKBKG, PIPOX, PRL, PRKACB, CCND1, PDE4C, STAT5A, FGF9, TNFRSF13C, CYP2A6, ABCG8, MAPK12

Column: Table5.XLSX-KEGG-Unnamed_46
Caption: Click here for additional data file
Genes (102): GPX3, UGT1A8, GBA1, VEGFD, AGPAT1, MAP3K14, ANPEP, PIK3CB, CSF2RB, NUDT12, FOXO1, MAPK14, CSNK2A1, ARHGEF2, PKP2, MYL10, PRPH2, PRKCB, TIAM1, CLDN16, FOXO3, ENO2, C5AR1, OR13H1, IL22RA2, STK11, ITGB6, CDKN1B, RPLP2, TCF7L1, HRAS, CCNA1, IGSF5, EP300, SLC25A6, DGKB, PDE3B, GNAO1, SGO1, PLD2, CSF1, PIK3R1, BDKRB2, GNAI2, SEC61A2, MAPK1, CAMK2B, GNA15, LAMB4, ALDH9A1, PIK3R5, PGM1, KCNMB2, PAK6, SF3A2, NT5C1A, ADH7, DTX4, UBE2J2, IKBKG, CDS2, SRD5A1, SOS2, KRAS, IFNA16, CTNND1, CCND1, H2BC3, IL13RA1, GSTA1, RAC1, NDUFA1, ACTC1, IL18, E2F2, CD3E, VEGFA, VEGFC, TAS2R45, ACTB, CPT1C, CYP2A7, FGF8, MCM2, SUFU, ARNT, IL10, ARFGAP3, CACNA1S, FUT8, UQCRQ, PSMA8, NAT2, LAMB2, NLGN2, POLR3GL, PIK3CA, SMAD5, ATP4B, HLA-DQA2, IFNA5, DUSP7

Column: Table5.XLSX-KEGG-Unnamed_47
Caption: Click here for additional data file
Genes (97): UQCRHL, ITPR1, PTTG1, ATP6V1A, MAPK8, TGFBR1, AP3D1, CSF1, RND1, ALDH3A2, HLA-DRB3, CAMK2G, SKP1, RAF1, DNAI1, AGPAT2, PIK3CA, CTNNA1, ADCY8, COX7B2, MFNG, MGAT1, TUBA3D, CSNK2A2, TAS2R8, FARP2, FABP2, UTS2R, CDKN1A, CYP4A22, RBX1, GPX4, DGKB, ACTG1, UGT1A6, PPARA, BMP4, ARAF, RPL22, PAK1, OR9K2, FGF7, IKBKG, TNFRSF10A, CD82, PIK3R3, TPR, ATP5F1D, CSH1, DDIT4, ITGB7, KIR2DL5A, H2AX, MAPK12, PIK3CD, CFH, PDE4A, ADH6, SMNDC1, PIK3CB, IFNA4, POLR3A, DGKG, CNOT6, UGT2B10, BIRC2, PRKACA, GNA11, NFATC4, PRKX, ITPR2, CALML3, ARPC1A, CLDN23, PPP3CB, RELA, ASH1L, PTPN11, CCL22, PIK3R2, SPP1, HLA-F, PIK3R5, UGT1A7, IL6, HLA-DQB1, IL1B, DNM2, GGT7, CYP3A43, VEGFB, ATP6V1D, HBEGF, ATP6V0E1, SOS1, PDGFRA, ABCD4

Column: Table5.XLSX-KEGG-Unnamed_48
Caption: Click here for additional data file
Genes (96): DUSP5, TRAF6, TLR4, BCL2, VEGFC, LAMB3, CDC27, HRAS, APAF1, DGKA, PLCG1, KLRC3, ITGAV, CCND1, FST, CALML3, RPL23A, CD164, CYP7B1, GNAI1, HSPA8, SLC25A5, PRLR, NCK2, IL3RA, DGKG, CYP4F3, DCT, NRXN3, EGF, RELA, IKBKG, PTEN, PRKACG, NFATC4, BCAS2, ADAR, TRAF2, ITPR2, CDH2, ATP1A3, RBPJL, MYC, CD3G, TP53, YES1, IFNA2, HSPA6, FAS, IRS2, TGFB2, H2AZ1, ATP6V1C2, PIK3CA, ATP4A, TGFBR2, MAPK1, BDKRB1, CALML5, SUFU, PRKCA, NUDT2, CSNK2B, PCK1, PIK3CD, COL11A1, CAMK2D, PLCB1, PYDC1, GSTO2, UGT2B7, EZR, GSTA1, PLA2G1B, LDHB, CFB, DCTD, HLA-E, GSTA2, BCL2L1, CAMK2A, PIK3CB, KRAS, ABCD3, CALM3, MAPK14, VDAC1, CKMT1B, FGF6, PRKACB, CEL, DHRS4, GNG13, CACNA2D4, TAS2R46, HLA-DRB1

Column: Table5.XLSX-KEGG-Unnamed_49
Caption: Click here for additional data file
Genes (96): TRAF6, CDK6, CPB2, MET, TGFBR1, MAPK12, BMP2, HLA-DRB4, PLA2G4E, GPAT2, IFITM1, H2BC5, CDC27, UGT2B4, PRKAB2, PTK2B, G6PC2, LSM2, HRAS, ITGB1, FASLG, RAF1, RIGI, FBXW11, PIK3CB, UGT1A6, PPP3CA, PYCR3, IL3, FADD, BDKRB2, CDC25B, GGT5, VPS36, FGF23, STAT5B, TGFB1, PLPP3, CTNNA3, TCF7L2, LAMC1, ADCY9, TCF7L1, ALDH1A3, PIK3R3, PRL, CCNA1, ADAM10, VEGFB, TNFRSF10D, PITX2, TUBB6, ALCAM, VDAC2, IFNGR2, AXIN1, GNA12, TNNC1, CBLC, DGKI, TGFBR2, NCBP2, SORT1, CAMK2G, UGT1A9, DUSP6, ALDH3A1, SCP2, ATP6V1H, MAPK1, TAS2R7, GJD2, ARF6, PLCG2, APC, CDKN1B, CDK2, FGF5, POLR2B, PRKX, CALM3, ATP5F1A, GMPR2, HLA-DRA, CAMK2B, CYP1A1, CSNK1A1, CXCL12, CD40LG, MYBPC3, LAMC3, CSF3R, PEX11B, MAGI3, RPL18, GAPDH

Column: Table5.XLSX-KEGG-Unnamed_50
Caption: Click here for additional data file
Genes (96): ATF6, LAMA3, ITGA10, NPBWR2, PIK3CD, LCP2, BMP2, NFATC4, CYP1A2, PPP2R1B, MAVS, PIK3CG, MAOB, PLCZ1, CHEK1, DCP2, PEX19, NGF, HSP90AA1, GLI2, VDAC1, CALML3, CDC25C, IFNA1, PRPH, G6PD, ARAF, PRKAB1, PRKACG, GAMT, TAS2R13, GNAI2, SELE, TPM4, FGF18, GNAI3, GAA, TCF7L1, PTPRM, UBE2L3, CSNK1D, HGSNAT, UCK1, CCND1, NCK1, MSH2, PARD6B, COL1A1, RBX1, PPARA, PDE6C, TRAF6, PPP1R12B, ARPC5L, CHRM1, TPM3, CAMK2D, DUSP3, RELA, TJP1, PRPF8, ATP1A2, IL4, MAP3K2, WAS, CD46, CD4, PLCG1, LTC4S, PLCE1, POLR2A, GNA13, DGKA, EP300, SLIT1, CD59, NFKB1, RPL18A, LIPF, SLC25A4, C2, LAMC1, TNFRSF14, PLCB2, NFATC3, PRKCB, CSF2, ATP6V1E1, UGT1A5, AKR1D1, ATP5PF, ALDH3B1, PIAS4, COL11A2, CDK4, TGFB3

Column: Table5.XLSX-KEGG-Unnamed_51
Caption: Click here for additional data file
Genes (93): CSNK1E, CRK, FZR1, RELA, ATP5ME, CD8A, TAS2R19, PRKAA2, PDE6D, PLCG2, THBS3, ALDH3B2, NPBWR1, CALML5, APC, ACTC1, BMP7, IL5, TNFRSF10B, CCND1, GLI2, ABCA2, DDX3Y, UGT2B17, AQP7, PIK3R1, GNA11, KLRD1, SGCD, LAMA2, NECTIN4, DGKI, PDGFD, IFNE, RAB31, CAMK2G, CBLC, ODC1, PI4KB, MET, VDAC3, TGFB2, PLCZ1, PPARD, ECH1, SLIT3, GSTK1, DERL1, TGFBR2, ADCY6, EGFR, GRK1, ADCY8, PIK3R5, TUBB, NHLRC1, VDAC2, ITGA10, PLCG1, ATP5PF, MAPKAPK2, UQCRB, HLA-DPA1, HSPD1, CLDN16, PIK3CG, HSD17B12, PYCARD, ATP6V1B2, CCL4L2, IRS2, GPI, IRAK4, TP53, PROS1, FCGR2C, H3-3B, CDC42, CD9, PRODH, TGFB3, GSTA2, COX7A2L, GGT6, ADH7, ARAF, CDC25A, KIR2DL1, SESN1, RPL19, DCK, LAMA4, AXIN2

Column: Table5.XLSX-KEGG-Unnamed_52
Caption: Click here for additional data file
Genes (96): C1S, NFKBIB, PTK2B, ADH6, HRAS, PIK3R3, SDHA, FGF3, RAB11A, VDAC3, PDE4D, UGT2B10, STAT5B, GGT7, BTRC, PAK5, PIK3R1, ATP6V1B1, TGFB1, PLCG2, KRAS, SH2B2, E2F3, NFATC2, EXOSC9, TNFRSF10C, MAOA, PIP5K1C, UGT2B17, RALGDS, PRKAA1, ADCY1, ALDH4A1, CYCS, GLI3, TAS2R10, CCL24, PLCB2, SGCD, PIK3R2, ALYREF, AMHR2, AKR1C2, YWHAZ, PIK3CA, MET, TBK1, TGFBR1, ADCY7, CSK, TGFB3, COX6A2, TAB2, PIK3CG, TUBB2B, POLR2D, CLDN23, CHRM2, PRKCG, LAMA5, CXCL8, CDC6, NFATC3, PLIN1, UGT2B15, UBE2N, CDK4, PRLHR, NRG4, PHOSPHO1, RELA, ADCY9, THBS2, PTCH1, RPL21, CD8B, CDC20, TRAF6, SGCG, IDH2, SERPINF2, HLA-DRB1, OR51B5, DNASE2B, CD40, IFNE, ACTG1, CBLC, PLA2G4E, HLA-DRB5, ALDH9A1, SHC1, ADCY3, IDE, CLCF1, CD8A

Column: Table5.XLSX-KEGG-Unnamed_53
Caption: Click here for additional data file
Genes (95): LTBP1, SOCS3, UGT2A1, IFNG, DDX39B, CSF2RB, RPS3A, PDGFC, PTCH1, MAP3K14, ITPR1, PRKX, CACNA2D4, NTN1, MAPK8, SPHK2, GGT5, MYH3, RAP1A, INPP5E, CRKL, UQCRQ, OSMR, GSK3B, ATP5MC3, CSH1, PIK3CG, TGFB3, CDH1, IDH1, ATP6V1A, AKR1C1, PIK3R2, TOMM40, PAK5, C3, POLR2C, GLI3, SGCG, HLA-DRA, RALB, SDHA, ADCY8, KLRC1, UBE4B, CKMT2, PIK3C3, HLA-DPB1, LAMB1, THBS1, TP53, PRKCD, ACTB, NFATC1, GNAI1, PIK3CB, SGCA, PROC, HRAS, FGF4, MAPK9, LCLAT1, TRAF5, RHOH, STAT5A, AGA, EXOSC10, PLCB1, SLC9A6, UGT2B15, TAS2R31, SRC, SERPINE1, CD6, LTA, YWHAZ, DUSP4, FYN, ALDH3A2, PRKCB, STING1, NFKBIA, SEC61A1, AOX1, CDC20, OR10J5, NLRC4, CALML3, PDE6A, HSP90AA1, UGT2B7, CCND1, CD8B, TRAF6, CYP4A22

Column: Table5.XLSX-KEGG-Unnamed_54
Caption: Click here for additional data file
Genes (90): VWF, YWHAH, POLR3A, GNAI2, BCL2L1, MSH3, GALM, MYH7B, AP3M2, ATP6V1E1, MYBPC3, INPP5D, BUB3, NPFFR2, PRKCA, DHRS4, LAMA4, WNT16, IL1RAP, TJP1, IFNGR1, CCND1, PIK3R1, SLC18A1, CD44, FGA, ITPR2, PIM1, E2F2, EDC3, PAK1, KRAS, HPGDS, RAP1A, LEFTY1, CACNG5, IL1B, FLOT1, IL3, MYH2, CHP1, UGT2B4, TP53, IL12B, COL1A2, TPM4, OCLN, TRADD, CLDN17, ALDH1A2, PLCG1, TRAF3, PTEN, RPL10A, CHMP4A, ADCY6, RAPGEF3, GSK3B, SKP1, PYCR2, CSF2RA, MAPK8, ARAF, ATP5F1D, IL20, HSPB1, BMP8B, LCK, ALDH3A1, C1QB, PIK3C2B, PLN, FGF1, UCK1, SOS2, ATP5MC2, ITGA8, TCIRG1, FABP3, CYP1A1, OCRL, CCL16, ATP6V1C1, CWC15, MGRN1, SGCA, KIR3DL3, PRIM1, CALML3, RAF1

Column: Table5.XLSX-KEGG-Unnamed_55
Caption: Click here for additional data file
Genes (87): ADH7, ZYX, RPS27L, COXFA4L2, MAPK10, YWHAZ, PLA2G2C, VEGFA, IGSF5, ATP6V0D2, H2AC12, CDKN2B, MAPK14, BDKRB1, PIK3R5, GNPAT, PIK3R3, SERPINE1, PIK3R2, FBXW11, KRAS, RALA, CRK, SLC18A2, HCK, DCPS, ADCY7, GUCY1A2, HLA-DRB3, TAB2, TAAR6, DDX23, SGCB, PIK3C2G, GPAT3, ALDOA, ITGA10, CCNE2, DNAH1, TRAF2, CD7, MET, PDCD6IP, SYK, IL6, PI4KA, TP53, PIK3CA, RBX1, ACTC1, KLRC2, IL1B, MYH4, UGT1A5, ITGA8, FABP5, ACSL5, ADCY9, ODC1, CCND2, OR2H1, PLCB3, FGF2, HLA-DQA1, PIK3CD, LRRC4C, L1CAM, LAMA5, CDC42, UGT2B17, EGFR, CYP3A43, HSP90B1, PLCG2, CALM3, ADCY2, ADAM10, PRIM2, PDGFC, TPM3, WNT16, ATP6V0C, CAMK4, UPB1, TGFB2, CACNG4, AMH

Column: Table5.XLSX-KEGG-Unnamed_56
Caption: Click here for additional data file
Genes (87): CCND3, GSTK1, CDKN1B, CCND2, ACTN2, COXFA4L2, SEMA3C, PLCB1, FAS, PPP2CB, CALM3, ATP6V1B2, PRKCB, DLD, CYP1A2, HLA-DQA2, AK5, FZD2, IL1B, BMP5, SH2B2, PRKCE, C1QA, ITGB8, DHRS4L2, PEX2, PAK1, RAP1B, NTSR2, SSX2IP, FGD1, PIK3CB, ARSA, UGT2B15, MAPK11, PIK3CG, IRF7, TUBAL3, CD5, PLK1, PLG, TNF, BBC3, TGFBR1, SGCB, CAMK2A, TXNRD2, YWHAZ, FABP6, COX6A1, BCL2L1, MYLK, NF1, CCNB1, PRPF18, ITGA10, LDLR, ADIPOQ, TAP2, CDK4, PXN, PTGDS, NLRP3, IBSP, PIP4K2A, PAPOLB, MYH7, RPS3, RASGRP1, PRKCA, GNPAT, GSK3B, PDGFA, CDH1, TGFB1, CACNG2, DDB2, IFNB1, BTK, NFKB2, RELA, ATP5MC1, RBX1, IRAK2, TRAF2, GP6, MAPK12

Column: Table5.XLSX-KEGG-Unnamed_57
Caption: Click here for additional data file
Genes (83): CTSD, RAF1, FABP7, CX3CL1, SGCD, APLNR, SOS2, MYH6, SRC, ICAM2, RDH16, CACNA2D4, ADCY5, ADCY6, DLAT, CSF2RA, SMAD9, IRAK1, GNA11, G6PC2, TUBA3E, VTN, BMP6, CRKL, FGF22, ACTN3, TANK, GIT1, ATP6V1B1, ARHGDIA, RAP1B, PLA2G2D, GMPR, DCP1B, H3-3A, YWHAH, CDK4, C2, VEGFD, NLRP1, RAC2, IL1R1, CYP1B1, ATP5PB, RPS2, PIK3R1, YWHAG, PLA2G4E, BDNF, ITGA8, CTNNA2, TH, ARAF, CDK6, LPCAT4, PLCE1, PPP1R12A, CMPK1, EGF, PLA2G12A, PIK3C2A, PIP5K1C, OR7G2, GNAI3, PIK3R3, HLA-DQB1, PDGFB, LAMB1, MAP2K2, ADCY1, GNG7, GAB2, MAG, CACNG2, NEDD4L, CBLB, CSNK2B, CYP2A6, CDC5L, PXMP2, KIR2DS4, CYCS, FHIT

Column: Table5.XLSX-KEGG-Unnamed_58
Caption: Click here for additional data file
Genes (79): PTPN11, COX7A2L, CYLD, OR7G3, PPP2CA, SLC25A31, PAK3, NLK, PIK3CD, CALM3, VCAN, PEX26, NFATC2, GNG5, CDKN1A, CCNB1, RHOQ, DAG1, TAPBP, ALDOB, PLCB4, MAP2K3, CXCL12, EPO, SF3B5, BLNK, NMUR1, TRAF1, CAV1, MRPL13, PDGFD, TGFB3, CTSB, ACSL5, PDGFB, UQCRH, ATP6V1D, PLA2G4E, LAMB4, IL23R, CAMK2B, MYO10, IFNA5, KRAS, FGF21, NEDD4L, ADH6, SIAH1, SGCG, SRC, ADCY7, CYCS, SOCS3, CD55, PTEN, EGLN1, ATP5F1E, SERPINC1, IRAK1, LEFTY2, CBLC, ATP6V1C1, PLA2G12A, CYP2A7, NAIP, PLCB3, C1R, PIK3R2, NME5, YWHAE, MYH9, CHRM3, SKIC8, NFKB1, POLR3K, RALBP1, PDE3A, UGT1A9, IRS2

Column: Table5.XLSX-KEGG-Unnamed_59
Caption: Click here for additional data file
Genes (78): ATP6V1A, CACNG3, PDE7B, TBL1Y, ACSL1, MYH8, PRKAG1, ANAPC13, PRKCA, ADCY3, CASP9, UGT2A1, SIAH1, TNR, CNOT8, RALGDS, ACTN4, EGF, C1S, DNTT, SMAD7, UQCRFS1, LAT, CD8A, BIRC2, STEAP3, SNRNP40, TRADD, CTNNA1, PDGFRA, PLCG1, ADIPOQ, CTNNB1, G6PC2, PPP2R1A, CAMK2D, CBL, RDH5, VHL, COX5A, YWHAG, MYH3, XCL1, PEX3, TCF7L1, RPL17, RASGRP4, TP53, FOS, PPP1R12A, SGCA, GPAT4, IFNA4, CCNE1, KRAS, GPR83, ATP6V0C, OR10A2, HLA-DPA1, PIK3R3, ATP5MC3, PTPN11, WASL, HLA-F, PIK3AP1, ITGA6, ADH7, SEMA5A, YWHAH, MYL9, RRM2B, ACAP3, IL12A, ARSB, C1QC, CHUK, PRKCB, TBXAS1

Column: Table5.XLSX-KEGG-Unnamed_60
Caption: Click here for additional data file
Genes (78): GABRQ, CD8B, ITGA8, ALDH1A3, MAP3K2, TCIRG1, HSP90AA1, ROCK2, H2BC12, PEX6, WNT5B, PDE5A, UQCRC2, TP53, PAPOLG, COX8A, HLA-DPB1, UGT2B10, ACTN1, PRKCA, MYH11, PLA2G4A, PAK1, ATP5MC2, LAMA2, CAMK2G, PTTG2, PNP, CTNNB1, CXCL5, PLCB4, CDK4, ARHGDIB, CALML5, CXCL2, IFNA2, CYP1A2, ARHGEF11, PIK3CG, DDB1, CHMP5, SHC2, OR10V1, PPP2R1B, CD47, CDK5R1, YES1, AGRP, COX10, SHC3, NFASC, BAD, RPL15, CSF3, SYK, ATG5, RAF1, PIP4K2C, MOS, NFKBIA, PPP3CB, E2F3, PRPF31, PIK3R3, MYH2, PLCG1, PRKX, PRKAR1A, NFATC2, MAPK13, CHKA, CCNB2, C3AR1, IL9R, CCND1, SLC27A6, LDHA, YWHAE
